Paper: PMC6038703
Source: Rummagene, which extracts columns of genes from supplementary tables. Genes are given as human symbols even where the study used another organism, and not in the table's order.

Column: v1.xml-Table_1-Human_gene
Genes (39): A4GALT, APOBEC3G, B3GALNT1, C21orf91, CCR5, CXCL8, EPC1, FUT2, IFITM3, IFNG, IFNL4, IKBKG, IL10, IL13, IL18, IL1B, IL4, IL4R, INTS10, IRF3, IRF7, ITK, KIR3DS1, MAGT1, MMP9, SH2D1A, SLC10A1, STAT1, STAT4, TBK1, TBX21, TICAM1, TLR3, TNF, TP53, TRAF3, UNC93B1, VCAM1, VDR
